Paper: PMC10197110
Source: Rummagene, which extracts columns of genes from supplementary tables. Genes are given as human symbols even where the study used another organism, and not in the table's order.

Column: mmc1.docx-0-Supplementary_Table_1_Upregulated_genes_in_treated_samples
Caption: Multimedia component 1
Genes (383): HSPH1 DOCK10 DKK1 NEDD1 GTF2A1 FGF13 TTC9 CLK3 BMPR2 NALF1 SHISAL1 ANTXR2 RCAN1 SOBP PPP2R1B DYRK3 NME7 ISOC1 TNFSF9 AMD1 CD274 TFPI2 ZNF704 SRRM3 RNF217 ANKH RASGRP1 CDC14A STRAP ELOVL4 ERRFI1 ESM1 CBLB KRTAP5-2 PLVAP TNFAIP8 NAA50 RASGRF2 SMIM43 SLC20A2 RAPGEF2 PDLIM5 RUNX1 UBASH3B FAM91A1 TIFA RANBP9 TLN2 VEGFC CITED2 PPP2CA NEBL ANGPTL4 SELE PLAUR PITPNC1 XYLT1 HDGFL3 NCOA7 RRP12 FILIP1L GAL MAP3K5 MAP1B MRGBP SIK2 METRNL SNX25 FEM1C SMAD9 RAB31 SLC25A32 KLHL2 PAPPA TDG GLUL TSC22D2 OSGIN2 KLF6 RIMS2 FSIP1 ARL13B DUSP6 ZNF217 GREM1 GJA1 MGP TFAP2A CDR2 KANK1 RASSF8 B3GNT5 THAP1 IPPK CCSER2 FST SEMA6D PTRH2 ANKRD1 AKAP12 ISM1 MACIR RABGEF1 NOX4 WTIP PRRG4 SAT1 HMGA2 LRP12 PPP4R2 CHSY3 CPEB4 GEM ZNF28 RIPK2 BICD1 CALD1 ENAH TMEM200A BLZF1 SOX17 FBXO32 NFKBIZ RAP1B GTF2E1 GLI2 ZNF146 CDK14 CCDC68 NFYA SGK1 MRNIP MSANTD4 MEX3C RNF148 RND3 DUSP10 SMAD6 LRP4 ADRA1B NAV3 PTP4A1 ARHGAP24 KLHL13 RFX2 AHR EML6 DUSP16 CLDN22 ENTPD7 HOMER1 SLC2A13 XBP1 LBH BAZ1A HTR7 GNA14 TNIP3 ABTB3 PPTC7 VCAM1 SLC7A11 AJAP1 PGM2L1 RGS4 HDAC9 SLC4A7 SHISA2 NFKB1 CEMIP UBE2D1 CXXC5 NLK RELN TES RAPH1 VPS37A FNDC3B LIN9 OLFM2 PANX1 GLIPR1 JAZF1 MMP10 STRN3 EIF4E TNFSF8 IL7R SPIRE1 DNAJC1 LYST ZNF365 MOSMO ADAMTS1 KITLG TGFB2 GADL1 SEMA7A BIRC2 GRB10 CEP170 BTG3 LDLRAD4 CBFB SLCO5A1 LURAP1L PTGER4 ZNF583 SPAG9 PTHLH GULP1 SACS GPRC5C FERMT2 MYO10 RPL39L RSPO3 ITGAV JAG1 MAML2 SLC7A2 LOX CDKN2B DDX21 CCDC82 ZEB2 CREB5 HDIP1 DMRTA1 BRPF3 YAP1 MECOM EML1 FGF5 C3orf52 ELL2 TPBG FAT1 RAB23 PCDH9 SLCO2A1 DSEL IL33R CYP27C1 PICALM PTGS2 PLA2G4A CKS2 MMD YIPF5 RASA2 STXBP5 TNFRSF11B CSPG5 UAP1 ITGB8 POPDC1 TMEM158 GOLT1B PALLD CCDC71L E2F7 SYT17 UGDH ARHGAP21 ACVR1 KCNN2 PNRC1 MYO1E ZNF114 SPRED1 GFPT2 ARG2 MEF2A IFNE WWC2 RP2 INHBA TCF7 ARID5B CHORDC1 NR3C1 EID3 TAPT1 GABBR2 CASP3 FGF16 CLDN14 RDH10 HDX FAM110A FLT1 PMCH STK38L NHS MEX3D PDE10A PMEPA1 ATP13A3 TAB2 PBX3 SRFBP1 ZNF267 HNRNPAB PLEKHA1 TBC1D30 BPGM CRY1 EPHA5 PMAIP1 MEX3A GJC1 BMP2 ERBIN FNDC3A CNOT4 DAAM1 UBE2QL1 SLC38A2 GFPT1 TGFBR1 KRTAP5-1 AOPEP ST3GAL6 PDLIM3 ARSJ PNP CDK7 KPNA4 TCIM USP53 NEO1 IPMK CTPS1 KHDRBS3 WEE1 BMAL1 SYNM HLX CHST11 MAP2K3 CSGALNACT2 CA13 TMEM217 NOG TRIM36 TP53BP2 LSMEM1 LARP1B CACHD1 PKIA CMTM8 CXCL8 PSMD14 CAMK1D NABP1 NDEL1 SCUBE2 MYPN CLEC2B MCF2L2 TSPAN13 ACSL4 PHLPP1 TVP23B SLC6A15 CXCL6 ZNF423 CCL5 LRRC70 LITAF CLDN1 GPR83 KLHL28 GLCCI1 TAF13 GAREM1 GABRE EXT1 CD69 NUP58 CCDC85A GPR137C
